Paper: PMC3372225 (part 2 of 3)
Source: Rummagene, which extracts columns of genes from supplementary tables. Genes are given as human symbols even where the study used another organism, and not in the table's order.

Column: gm315-S5.XLS-Table_S3-Retina-Unnamed_3
Genes (2424): LUM, LSS, PTPN5, ARSD, FABP3, IGF1, TBC1D22B, ZNF337, PPM1E, SMYD3, MAEL, SPNS1, RPP30, RASSF8, ZDHHC3, ACTR1B, DCST2, EIF4H, SEZ6L, PAN2, CMTR1, ANKRD36, PPCDC, AHCYL2, AP3S2, SAMD7, MAPK8IP3, DHFR, UBLCP1, PTTG1IP, IGSF11, CABP1, FOXE1, PPP1R1A, TSPAN13, GDF10, ATP1B1, COL22A1, ARID3B, SCN8A, GLRB, SYNJ1, MXRA8, NUPR1, TAGLN2, H3-3B, KCND3, PLPP2, SLC4A9, SAR1B, PRKCE, AVL9, SLC35E2B, TMEM18, IRF2BPL, B3GALT6, SLC35F4, HECTD2, CHI3L1, RETSAT, ZIC1, USP22, FBXO36, MYBBP1A, RRAD, PANK3, KCND2, PPM1F, ENAH, MRPS11, ZNF33A, GNG4, TTPAL, PCK2, RHOT1, UMOD, DPP8, IL34, HSPB3, DDX56, ZNF451, DPY19L1, ALDH7A1, ABCC6, BORCS7, NLGN3, LGALS3, VCPKMT, GPM6B, YTHDC2, ACAP3, TNC, PLK1, NT5E, GRB10, GRIN2A, PRP4K, ZHX2, POLH, CLIC5, ASIC3, ZNF263, RETNLB, NDUFAF3, CRYAB, RPGRIP1, ERCC8, MRPS25, LRRC8C, CDH10, PCSK2, SLC17A6, ZNF525, GBA2, MPL, MAOB, ZNRF1, SPRR1A, NSD2, KLKB1, KBTBD4, VCX3A, EVL, ZNF543, UBE2L3, PDS5A, CEP68, RSF1, CIT, HES1, CROT, LRATD2, ADGRG1, WNK1, HECTD4, TMED9, SFXN5, KCNE5, NBPF20, SF3B4, ARL17B, CPSF2, GLIPR2, SREK1IP1, MED17, IKZF2, NCAN, MKNK2, FBXL5, TMEM151A, OTUD4, POT1, SLC7A6OS, PIK3IP1, SFXN3, KSR2, ASCC3, P4HA2, SS18L1, ARF1, SBNO1, LGALS9C, KASH5, SREBF2, GFM2, PGCKA1, KLHL14, ZNF395, GPR62, SLITRK2, DDR1, GARIN1B, POLR2C, FCHSD1, TPR, ZNF493, EPCIP, ARHGDIG, TREM2, CLDN7, SRSF12, LRRTM4, SQOR, SCGB1C1, MAP4K4, FAM181A, PATJ, NPM2, LRRC47, ARL4D, UPF3A, FAM133B, ZDHHC15, NEU4, POU4F1, RASL11B, TRMT9B, ACTN2, ERCC6L2, PFN2, KANSL3, GIGYF1, SHQ1, USP3, NOTCH2, MAFA, SLC2A6, CCDC71, APBB2, PLEKHA7, PCF11, TMEM198, RALGAPA1, OXTR, POLR3A, NBPF3, LAMA1, ZNF536, RARRES2, FUS, DPCD, SLC17A8, RASGRF1, PCDHAC2, LRRC4, UBE2Q2, C7orf33, TRIM21, GASK1A, ARHGAP24, TNFRSF12A, GATM, VIM, SNX25, GPR78, AP1S2, LZIC, CDK14, TIGD7, SYPL1, RNF175, MIPEP, COL9A1, MFHAS1, SPIN4, THAP12, KMT5B, PRPS1L1, ST18, CHRNA6, PRPH, HTR5A, ZNF687, CABP4, ACTB, DSTYK, NGFR, HAPLN2, TAF9B, ESM1, COL2A1, MARVELD1, MINPP1, RASAL2, IL20RA, TSHB, MCOLN1, TTC39A, MFSD12, MYL5, CLINT1, MPHOSPH10, CABCOCO1, PVR, MANBA, LEMD1, MYCN, TMT1A, NIN, POLR3B, KLHDC10, NUDT19, SHROOM2, DIAPH1, IGFBP7, GALNT7, MYADML2, IFIT1, GPC3, PLCH2, CMTM3, SLITRK1, GATC, ATF3, BAX, LAMP1, ANAPC2, KLHL18, NUDT3, STX2, GLUL, CLK1, CXADR, ADCY1, RNF157, MFGE8, TTC7A, NFE2L1, CTDSP2, TLE6, SEMA4C, GUCA1A, AQP5, BEAN1, TKTL1, DDB2, DDO, XRN2, COL7A1, DPP3, NEUROG1, ESD, HSD17B12, MAPK4, RCAN3, CPNE4, MRPS14, EGF, MMACHC, NR2F1, HELB, NR2E1, CYP4F2, STXBP1, EXTL2, GNAQ, FRZB, NUP37, AIMP1, SPOCK2, RAB9B, CFAP53, DPYS, TPM3, HEPH, CD46, MFAP2, THNSL2, ZMYND19, HS3ST5, TAOK2, HGF, AKT3, FAM162A, CEP63, SLC13A5, SLC7A1, COX11, DISC1, DDIAS, TXLNG, ZNF880, ATP7A, ZPLD1, BRMS1L, RGS10, NNMT, N4BP3, SALL1, POLR1B, DHFR2, CCN1, FADS6, PIGQ, STAT1, USH2A, SBSPON, PSAP, PRSS35, CPLX1, TSPEAR, SLX4IP, CDADC1, PSD, PDZD8, MCF2L2, BTRC, PRKCB, SEL1L3, ZNF569, CHRNB3, PGAM5, KCNA1, PYCR1, CTXN2, HES4, ANKRD33B, NFIB, ENC1, DRC8, RIC8B, TMEM167A, OXR1, B2M, NSF, ZNF267, OLFM3, FSD1, GDPD2, SDK2, BMI1, MAP6D1, SPARC, CGREF1, ZNF135, KCTD9, RAB3C, LKAAEAR1, JAK1, NOL10, FASTKD1, PER3, PSIP1, MYT1L, UNC79, PDE4A, LYRM7, MAZ, HRH3, COL4A6, FSTL4, MAP7D2, SOHLH1, PPP1R37, RDH10, TM6SF1, RGS7BP, HLA-DRB5, ID4, PROX1, MBNL2, RAB5C, SV2C, VWA1, TAPT1, ADORA1, RGS6, RASGRP1, BSCL2, MPHOSPH9, ZNF785, PRKAA2, CD2AP, ZNF346, STK16, ANGPTL1, KIF5A, PIGC, OBSCN, NCAM1, TMEM33, SLC27A4, INTS13, PTP4A3, PPP1R21, CA3, SMPX, HDAC5, USP28, PTGR3, LUZP2, GPR156, IL1RAPL1, YPEL1, GPR132, ITM2A, BEX2, AGK, LIG3, UBR1, M1AP, LRRC40, CREG2, CACNG6, AGPS, UGT8, COL9A2, RNH1, EPHA3, RFTN1, PBDC1, SMG1, PPM1H, KBTBD8, MEI1, CCDC134, TF, AIDA, OLIG1, TLX2, CFAP91, PRRC2B, HSPB6, HPS3, KANSL2, SGTB, RAB3D, NEK1, NCAPG2, ABHD11, B3GNT4, MTRF1, PCBP2, CELF3, TYMS, KRT32, BNIP3L, PCDH9, TMEM179, FUT4, TMEM38B, LDHA, CACNB2, GPX1, HMGN5, CEP44, CPLX4, RAB6C, POTEM, ATP1A2, EIF1AD, ADAMTS18, RWDD2B, FGF13, BTBD7, RYR1, ZNF823, SPTBN4, EXOC5, PDE8B, SPON2, CA14, KLHL1, NFXL1, ZNF678, S100A13, KIAA1217, SCRT2, LSAMP, AFDN, PEMT, E2F7, LPCAT1, ZFP36L2, DAPL1, UTP11, VANGL1, THAP6, PHTF1, VTN, ADAM11, MARCHF4, SLF2, PMFBP1, DHCR24, CHADL, CA5B, CTPS2, GPR37, TAS2R19, CELSR2, CPA6, ASB8, IDH1, SLC30A1, VMA22, KRT24, RPS26, MORN5, TAF1, PPP3R1, ZNF529, CNTNAP2, RPL31, NRIP3, PLEKHO2, ERC2, CSRP2, FGF1, DNAH11, COA1, AP3M1, SLC35B4, HAPLN4, TUT1, UBE2QL1, DNAH17, HLA-A, ULK4, IDNK, ZNF385B, PRKAR1B, KIF1B, KANK4, TRIB3, KLHL34, GARNL3, GAPVD1, PLA2G4C, C3, ARFGEF3, FSD1L, LRRC14, ITSN2, NCOA5, SEC62, LSM5, LHX2, CASQ1, SWT1, CTNNAL1, GLCCI1, RGS20, SCG3, AKAP7, HTR1F, GPSM3, FER, SEMA3B, ZIC5, DNAH7, YWHAZ, LAP3, BTD, PODNL1, FDXACB1, JMJD6, ZNF808, LIMK2, ADCY5, EML6, ARVCF, ZIC4, SC5D, EFEMP1, ZMAT2, SULT4A1, PCP4, PCDHA5, CPSF1, MUC20, INA, NEURL1, ADAP1, NKAPD1, SHISA9, IMPG1, ALKBH3, SLC39A9, PCDH8, SNTB1, ZNF835, RTL5, DPP10, FSTL1, MYO3B, PDE1A, ABCA7, NIT2, SRRM4, BAZ2B, ZNF300, POPDC2, LGI4, USP46, JMJD1C, RYR2, SPTLC1, HNRNPH1, MAK, DUOXA2, ASB13, VXN, CLRN1, FDX2, GAREM1, PPP2R2C, CDYL, USP12, PFKFB4, VAV3, PDZD7, AP1G1, SEPTIN5, RXFP3, MED13L, GRM5, OMG, CRK, TBC1D23, PAPOLA, NDUFB5, PRSS2, GJD2, HEATR3, CMTM1, ASPNAT, RASL10A, BZW1, TMEM158, RFX3, RRAGD, CIP2A, MYEOV, PAPLN, ZNF491, TMCC1, DAGLB, SLC71A1, NOL6, ZDHHC13, PNPLA7, SOWAHD, CYP3A7, PTPRR, KRTAP1-3, ERVV-1, STK32C, NUDT22, LYRM9, TRMT61B, SMAD1, RRAGC, ZNF251, USP10, MAPKAP1, SET, NUFIP1, HMX1, GSKIP, C2orf15, BBOX1, SERPINA5, SV2A, CTNNA2, VCX, TMEM176B, CT45A1, CHTF8, WFDC11, HEY2, ZNF473, RRH, GSG1L, GPR135, METTL25, CHRND, ZNF800, RAPGEFL1, ACHE, PRSS3, HOMER3, TUBA8, EIF4A1, EIF3J, ACAT2, CNST, MCM3, TRIM32, HS6ST3, NF1, RBFOX1, FOLH1, PNPT1, PTCHD1, CCDC191, STXBP5L, ZBED8L, NPC1, TMEM41B, ACLY, PCSK1, JPT1, ZNF738, UNC5D, FUT3, IGFL2, C4B, KLF7, C1orf54, OSBP2, TRIO, LRRC38, CHST7, FAM76A, CNTN2, BCAS1, IL17B, SELENOP, LRRC37A3, CREBZF, MUC5AC, MYO5A, MAGEE1, TMEM150C, RAD23B, KISS1R, OPN4, DHX32, AFF1, OSBP, LRFN5, CFAP65, COXFA4L2, TRIM4, FAM20C, SMPD4, DTNA, CDK13, ATP11B, CARF, GRIN2D, PKMYT1, FAR2, SLC35F3, SRI, ITGA4, MOXD1, TRIM9, GLMN, MOSMO, CLU, CTTNBP2, BMPR1B, PPARGC1B, AAK1, RUFY3, ANXA6, PCGF3, RND2, DEPP1, SLC27A6, ARL4C, DCLK1, HEG1, VPS35L, GPT, SSC5D, NEK8, PLAAT1, KHDC1, SPTBN5, ATP8A2, C7orf25, CDON, CDC42BPA, UBE2W, SYDE2, PDZRN3, DHODH, NFIL3, MCTP1, VSX1, CHM, HYCC2, H3C3, LY6H, GDAP1, HNRNPA0, CCR3, EPB41, ALDH5A1, ABCD2, LOC389831, CLK2, SLU7, TPM1, ZNF610, RPS10, LDLRAD4, DPP6, ARL6IP6, SLC26A2, BCO2, SCRT1, METRNL, ARHGEF2, NTRK2, FAM124A, BRI3BP, RAB39B, FBXO16, HSPB9, EML2, TNPO3, LRRC37A2, SOX4, CEBPB, CDK11B, FABP6, RLBP1, LIF, KIAA1958, PMP2, RNF182, RGN, LYN, TCOF1, SCRN3, CT47A11, FAXDC2, WRAP53, ZACN, POU4F3, KCNJ10, ZNF584, HLA-DOB, LCE3D, PDLIM3, CABLES1, PTPRZ1, GMEB2, TLCD1, SAMSN1, NBPF1, MET, ZSCAN31, NXT2, MEGF10, DNAH2, RYR3, TNR, ADAM19, PTPRT, ZMYND10, GAL3ST3, YIPF2, RTN3, GATD1, PTK7, CX3CR1, SNCG, PSORS1C2, PAK2, OPA3, ACTR2, PRKD1, CILP, PPT1, TMEM109, GGTLC1, FCGBP, NPPC, MTUS1, ENTPD4, CCAR2, CDC42EP4, ZNF229, ZNF530, SEMA3D, KCNJ12, LRFN3, TRAM1, TSTD2, HNRNPA1L2, SLC4A7, RFPL1, RIT2, RHOF, GFPT1, TIMP1, EPCAM, TNNT1, SEPTIN9, RAP1GAP2, ZNF74, TSLIG3A, RAB17, TTC4, BEX1, WAPL, THOC6, PIGZ, SNTG2, RNF208, IGFBP2, VWC2, NMU, TFPI2, CD47, OAF, NEUROD4, FSCN2, TRAPPC11, RNF34, LRRC42, GPR137B, SOWAHC, CDIN1, PITPNC1, AQP4, GHSR, SPEF2, KIAA0408, GPR153, FAM177A1, ACTR1A, ZNF132, LOC728392, EGR4, ORMDL3, ENTREP3, SPNS2, SMARCA4, EEF2K, SCN1B, METTL27, SCOC, MNDA, C8orf58, SAXO4, KIAA1549, THSD7A, THSD7B, SNX17, PRKAG1, ZNF616, BEX3, TAS2R31, LANCL2, KIF6, SAT1, ANKRD42, CHST8, F5, SKAP2, MVP, CYP2B6, PSMD3, AHNAK, WNT11, PCM1, PSD3, HTR2C, SNTB2, MTHFD2L, ABTB1, VPS50, ATG13, BRICD5, SLC24A1, BCOR, FANCI, WDR25, EP400, NDUFAF6, SHMT2, RBPMS2, TAS1R1, IL13RA1, CD200, BPTF, SCN1A, ZNF799, URB2, OFD1, NDRG4, GALNT9, SLC1A4, SEPTIN12, FASN, ARNT2, EGLN3, ARHGEF16, CRB2, CHST10, CHAT, TCEAL7, ESCO1, C9orf72, SOX8, ACAD10, DDX10, MYO10, EZH1, MT1E, OSGEP, PPP1R17, SMAP2, NPHS1, KLHL8, SLC25A16, CLSTN2, SPEN, EBPL, SASH1, SRGAP2, CSMD1, TBC1D4, ANKRD13A, ARF3, CFAP95, FRMD4A, EIF4B, ETV5, DYNLT5, SMURF1, COQ2, FAM111A, ARHGAP1, GRIK2, GCNA, ABHD2, CTSK, GRXCR1, SLC39A2, G3BP2, TTC12, ZNF146, HAMP, CHD5, PDIA2, DBN1, CAMKK2, P2RX5, PCDHB4, DKK1, CLVS1, RBM23, GABRB3, IRF6, HLA-C, KCNK3, MYH7B, FOXD3, DIPK1C, MLLT6, ALDH8A1, ORMDL1, SLC15A2, SQLE, NFKBIA, NIBAN2, CSPP1, TEKT2, NNT, ISCA1, ZWILCH, SLC6A6, LPL, TTBK2, STK3, MSANTD4, GPR85, SRD5A1, SLC7A5, NSD1, PCDHB10, RRP1B, ZC3H11A, KCNC1, SLC25A13, DHX33, STAM2, TICRR, SLC15A3, ARMC9, ICAM5, LRIG1, DYRK2, ZNF28, ENKUR, TULP1, GTF2I, CACUL1, VWA8, MIGA1, DOC2B, CP, RSRP1, MEF2D, ERBIN, QSOX2, CLEC2L, NUDT15, XCR1, C1orf216, GUCY2D, BMP7, PCDH11Y, RALGDS, ZNF488, SURF6, PTEN, PLCH1, RAB33A, B3GLCT, CYTH2, CCK, MICALL2, C5orf46, FBXO27, DCLRE1B, BLTP1, CGNL1, PWWP3B, SUN2, SSTR2, ACAP1, CREB5, SYTL2, NNAT, SCN2A, PRPF19, WASL, SETD2, ZW10, NAAA, CT45A5, CDR2, MAB21L1, CDCA7, NTF3, CES4A, GJC1, SVOPL, ZNF333, SNX12, HHIPL2, SAFB, WFDC10B, MCL1, JADE1, HLA-G, AARSD1, ZFC3H1, SLC34A3, TMEM171, OPN1LW, PMEPA1, GPX3, FCRLB, NXPH1, KCNS2, SLC6A15, SNX13, OGG1, ERN1, SIKE1, DIP2C, PIGG, DYRK1A, MEAK7, SDHC, HCN1, SAMD14, ANK2, PMS2, ATP9B, MAP4K1, KCTD17, EGR1, HSPH1, ABHD12, CARD16, KLF3, SLC4A11, ZNF761, TMEM98, PRKDC, RBM3, NAB2, P2RY2, ARHGEF35, KCNH8, CAPZA2, TUBA1B, AIPL1, ROBO2, GNA13, TOE1, PAK3, CRB1, FLCN, DNAH9, BPNT2, BAZ2A, ANO8, KATNIP, TMSB10, RLN1, GUCY2F, CHMP2B, ANP32D, CYB5R2, PAX8, CKS2, MAPK9, TTN, RP1L1, RFESD, LRIT2, APEX1, GRIA4, PNMA2, FZD5, CDC40, ZNF830, MAP1B, CCND2, AMACR, WHR1, CDCA5, LNPK, NAA60, FABP7, RNF20, DST, ZYG11B, HMGN1, FLT1, PLGLB1, VIPR2, VMO1, PPEF1, BBS9, SRRT, POTEF, GADD45B, NACAD, CTRL, CUL5, CLSPN, RAB3B, SYNM, TLN2, SERINC5, SLC17A5, KIRREL2, CHST9, FIBCD1, SNRNP35, ZNRD2, SPC25, CKAP5, CFAP44, ATP6V0E1, SLC8A2, PREX1, CUZD1, CCNH, AMMECR1, ATP6V1C1, MTHFR, TREML2, AZIN1, AP1G2, RNF170, SLC66A1, CLDN11, GRP, EEF2, GSPT1, CRLF3, ANKEF1, CDCA2, AGAP3, PAN3, DRD1, AP4S1, RNF25, TATDN1, CC2D2A, LHFPL5, TMEM250, CCDC69, PADI2, ASH1L, HSD17B8, NCOR1, SOX6, FAP, PGS1, VCX2, GATB, ANK1, FZD8, RHBDL1, DLST, GSTT1, KDM5B, XXYLT1, NKAIN1, ELAVL3, C3orf70, NMB, BCL2, ATCAY, H2AC15, PPIP5K1, CAPG, R3HCC1L, GGACT, PPEF2, SMPD3, PANK1, C2CD4A, KCNG1, MACROH2A2, DSC1, ANKRD12, ATP2B3, ZCCHC4, PRPF38B, SOX9, PIP5K1C, SYT9, CHMP5, ABAT, PPDPFL, TIRAP, GPM6A, QTRT1, PEG10, C1orf198, FYRD1, ZBTB10, OSGEPL1, YPEL2, EBF3, SLC4A10, ITGB1BP2, MTRF1L, ZC3H7A, RSPH14, MFAP4, ST7L, CIRBP, RBM34, NANOS1, MARCHF1, LIX1, ENTREP1, USP15, CKAP4, NXPH2, JSRP1, MLC1, ZRANB2, SPECC1, GRIA1, GABRA3, KCNJ4, ZNF292, PPME1, LFNG, EPHB6, PRUNE1, CNGB1, RASSF4, UBE2D1, GRM4, HROB, DYNC2LI1, SKA2, SLC35B3, FRAS1, GPR150, SYT7, FGF11, SPSB2, PIPOX, CDT1, PYCR2, FA2H, PCOLCE2, IGFLR1, ZMYM1, NMNAT2, SLC26A1, RIMKLB, PANX2, ZXDC, CRY2, SRARP, TM7SF3, ANP32E, HLA-B, GAS2, C20orf144, SIPA1L3, MRPL43, RNF167, MBD2, MECR, ERMAP, MATN2, GANAB, F12, MLLT3, TCEA3, CD5, ZNF792, ADGRG4, IGSF3, ELAVL2, KCNC2, CEP250, MTMR7, HKDC1, CDKN2C, PIK3R2, ATG2B, SPIRE1, KYAT3, BCCIP, GSG1, CCDC172, OTX1, AP3M2, DNAJC27, MED1, UBQLN1, YBEY, FUT6, SLC7A11, TCAF2, AMBN, NUF2, CHRM5, ZNF280B, EFNB3, PRMT8, IRX3, ANKMY2, NCAPG, NQO1, FAM149A, PPARA, EPDR1, ARF5, ZSCAN16, FOSB, ZNF737, TMEM232, NRXN1, SRF, NDUFA10, VPS29, CLEC18B, TEFM, ACADSB, GPC6, ATAT1, MRPS15, FITM1, NBPF10, ARLN, SLF1, SLC30A4, RAC1, DACH1, NFIA, RAVER1, TRNT1, CLDN15, CNGB3, DHX57, POLR3C, ETV4, GRIA3, HACD4, RFPL2, PDAP1, ANKRD37, LIN7C, GRK1, LRRC75A, USP54, STON1, CARD11, ANO3, TNPO1, EIF2A, SLC60A1, HSP90AB1, PPFIA4, HLA-DPA1, CCDC181, UNC13D, ZNF99, TAL2, EFHC2, STAR, TENT5B, STX1B, ECE2, NLGN4X, ZDHHC21, UST, TP53INP2, TMEM231, BICDL2, CALN1, PDE4DIP, CRX, FADD, DHX9, GRPEL1, ADSS1, CALM3, ERC1, CDS2, CNGA1, REV1, ZNF764, TGFB2, BBS4, PHOSPHO2, SSX2, FBXO4, KLHL22, TMEM61, HSPA4L, HLA-F, EIF4E3, DDX17, ALOX12B, ARMC3, ASPH, PABIR3, SOX3, PCSK5, PRKG1, GOLGA2, GPATCH2, MOGAT2, TRMT13, CLBA1, FAM53B, SLC16A6, CFAP96, FRA10AC1, DIO2, PON2, IGF1R, SYN3, E4F1, ASF1A, FXYD6, LRP1B, USP31, ATP2B4, CADM1, YWHAE, B4GALT6, CACNA1E, ZNF630, AGGF1, STEEP1, NAA30, LONRF1, ERI2, NEFM, UPF3B, BAALC, TMSB4X, SPATA17, TTC39C, MIX23, POFUT4, BCHE, UVSSA, KALRN, TMEM169, KIAA1671, MAP3K1, WDR55, CABIN1, GSN, TMEM168, CSH1, RGS4, SCN2B, LRCH1, PLXDC1, TOP6BL, ATPSCKMT, PSMD5, NOL4L, MALT1, SESN3, CEP170, PPID, NOTCH3, PITHD1, CCDC177, IMPG2, MC4R, CHD2, SDR16C5, LCE1F, HYDIN, COL9A3, CEMIP2, DPY19L3, NOTUM, PPP1R3C, SYNE4, NETO1, FAM135B, SREBF1, NRG1, ZP1, INPP1, TEX261, TUFM, ROM1, PI4KB, GNB5, TAC1, OLR1, RNF19A, TRIM69, LIG4, SLC4A4, FOXG1, PRIMA1, ELOVL6, NTRK1, SLC1A6, RIMS2, TSPAN33, PEX12, RNF122, GPR26, PA2G4, TASOR2, HFE, CFI, MAP1LC3A, NYAP2, CCDC32, ABI1, GDPD1, SAMD10, HEPACAM, DAO, LINGO1, ZNF397, MED23, DCX, DCAF1, PCDH10, MT1X, PIP5K1B, CYB5D1, ZNF23, CCDC88A, HUS1B, SPDEF, PLOD2, KAT6B, CPEB3, FAM133A, TNIK, TMEM107, ZBTB14, HNRNPA1, SACS, POMK, PRTFDC1, P2RX4, GRIK3, FAM47C, CAMK1G, APBA1, HNRNPH3, BRD3, NEK2, CHD8, CENPH, PTPRD, CEND1, TMEM37, FAT3, HCFC2, GGT7, SEPTIN3, ZCCHC2, VRK3, GABBR2, CALY, ERBB2, PAX4, ETNPPL, RHO, KIF15, TTLL11, SNN, CNDP2, DNAAF1, COL27A1, ZNF365, ADARB2, QSOX1, LPCAT2, FAAH, SPTA1, ARPP21, LYRM4, RPL37, H3C12, KCNMA1, PRPS1, ADD1, NRAP, SPATA2, ISG20L2, TMPRSS3, CASK, SPAST, ZFP36L1, PODXL2, MED28, LRRC58, SLC47A1, NPEPPS, PDE12, PTPRO, BROX, PTP4A2, PIH1D2, RIMS4, MAP9, SFTPD, MT1F, NPVF, ISL2, FABP5, SPCS3, SHLD2, RUBCNL, RAB28, CPTP, FSIP1, C1QTNF3, SPINK4, LGALS12, HYOU1, AP1S1, HEY1, IDS, RUNDC3B, EPB41L4A, SLC38A5, ZNHIT2, PRPH2, HIGD1B, STMN4, ANAPC1, PLEKHB1, TXLNA, KRT23, SPDYE3, ERO1B, MYCBPAP, MYO9B, OPTC, SON, HCN2, STIMATE, SCAI, FAM90A7, IQGAP2, MRGBP, SLC47A2, CPOX, ZNF302, HNRNPAB, PDE6C, MYCBP, APOBEC2, BRAP, NGB, MOSPD2, NKAIN2, TESC, HECTD3, SLC16A7, VEGFA, MCM4, CORO2A, TOP3B, SNX9, VAX2, ZDHHC23, THRB, PDXK, SAMD3, APOE, COL4A3, SEC14L2, SOX12, GOLGA3, CYP3A5, C11orf87, MPIG6B, FUT9, LMOD1, ZNF160, PINX1, OPN1MW, DPYSL4, XPO4, ZFAND3, MED12L, MBTPS1, XIRP1, TACC3, SYT2, PNMA8B, TXNRD1, SLC30A9, CDC25B, ZNF221, OTUD3, COCH, USP6NL, ZNF501, THAP2, SSR1, DRD5, ITPK1, NCAPD2, PAQR6, COPE, TRIM35, PLCB1, KCNAB1, KREMEN2, RAB37, APPL2, CEP55, FOXA3, EFNA1, ELP2, CCDC144A, DNAJB5, SLAIN1, SYT6, FBXO38, DNAJC8, CEP70, GAP43, AGBL1, HOPX, PPP4R4, CAMK1D, AGRP, HLA-DRA, SYNE2, NFYA, PPP1R1C, RSPH4A, NRIP2, RABL3, ZSCAN30, RIBC2, ST3GAL2, SERPINC1, HAPLN3, PCBD2, RNF216, ADM, MAP3K5, SEC61A2, EPB41L5, LIN28B, ZNF185, SNX21, GDF3, NPY, TMEM214, CDKN1A, RSRC2, EFHB, GNG11, CDK2AP1, LYST, EPHA5, ADGRG7, DTWD2, MAGED2, FXYD1, GABRD, GON4L, C5orf22, PDE6B, ELMO1, ZDHHC6, PLXNA4, ITGA7, HLA-DPB1, RHOXF1, CRABP2, TNNI3, CFAP161, PLCE1, AIRE, LMOD3, STAC, CLASRP, CD163, ZNF595, EPB41L3, USP25, THRSP, CEP290, DVL1, IDH3A, NDRG2, NIPSNAP3A, TMEM81, BRD9, PFKFB3, KIAA0319, RXRG, RNF166, RSRC1, NPPB, PEAK1, HILPDA, KRTAP4-11, ERCC6, RGPD6, KRAS, ERO1A, YTHDC1, LDLR, NGLY1, ARHGAP35, ATRN, NXPH3, TRIB1, EPHA7, LYZL4, CCDC86, P4HA1, METTL3, EPM2A, ALAS1, TRIP6, TSC22D4, MCFD2, GNPDA2, MZT2B, TRIL, CDH4, IRX4, XPNPEP3, NAPG, CCDC171, ATP6V0D2, CBX1, AIF1, ALKBH6, CRYGD, TAS2R10, GSPT2, IGFBP5, ZNF619, PGAP1, SPAG9, IRF7, IFT74, DAB2IP, C2CD3, CCNY, ZNF599, PCDHB7, KCNH2, ATF4, IFITM5, DENND4A, PTCRA, ZNF112, CELSR1, AIF1L, RMDN3, ADGRA1, PRRT3, CNMD, CSNK1G1, QPRT, FAM199X, CMTM5, DAAM1, ACVR2B, PPP2R2D, PYROXD1, DPYSL5, GPD1, ZBTB37, CHRDL1, MED29, A2ML1, RIC1, C12orf60, TTC14, TCAP, WTAP, SENP2, CNN3, PLPP3, GNB1, DLG1, CCDC112, LGI2, NUDT4, STARD4, ATOSB, ZNF776, ZNF606, KCTD19, MADCAM1, S100A10, SPRED2, GYG1, PEX5L, TOB1, GREM2, SERTM1, CHAC1, CRYBA2, CA9, PIK3CB, INSYN2A, SRSF1, CAND2, EXD2, KLHDC4, LOXL4, SLC20A1, MKRN2, ZNF839, CHD7, FAT4, MKLN1, TLE3, USB1, CHST6, FOXB1, HK1, POFUT2, SLN, HPR, STAT6, ADAM23, KIAA0513, CNOT9, COA6, CRABP1, ZNF765, MICAL2, OTULIN, BEND7, ZFR2, AATF, XKR6, HNF1A, SEMA3E, PDZK1, PPP1R3B, PURB, DBI, LNX1, PHF8, SAMD12, NRG2, OR11A1, SUN1, LRIT1, NLRP2, USP5, SCD5, MLXIP, FAM228A, PATZ1, BMAL2, CXorf38, MTM1, STC2, RTBDN, SH3TC2, RFNG, NEFL, DHDH, SEMA4F, ALDH4A1, ADCYAP1, SPTLC3, CAMSAP1, ZNF467, MCUR1, STAC2, JAM3, BRINP2, BBS5, ZFP36, ARIH1, LNPEP, METRN, KIAA1143, TAF4, MID1, THOC1, PXDNL, DHRS12, MAP2, TRIB2, EIF2AK1, MPC2, PHF20, SOX2, ADGRD2, FNDC3A, CXCR4, LATS1, HCLS1, ANKDD1A, SYNPO2L, STAG2, FGFRL1, MYO1B, ZNF407, RYBP, IRS2, ZNF696, RAB29, SLC39A7, SMIM3, SERPINA3, NDC1, SMARCD2, RABGAP1L, STK35, FBXO9, BARD1, PPP1R3D, DUOX2, FIRRM, TMEM121, GPR161, MOB3B, GCLC, GPR19, P3H2, LGALS8, NHLRC4, PDK1, RBM41, PYGL, FBXW2, KIAA1549L, PRMT3, CAPN7, RGS1, ZDHHC9, SNX29, HSPB1, TMIE, TMEM132B, SMARCC1, CRAMP1, IRX2, JAKMIP2, FUT5, XRCC5, ANKRD33, KDM4C, HUWE1, KDR, ZMYND12, SPRING1, PAFAH1B3, CDK9, GLB1L2, HSD17B2, PRKACB, NUP153, GCOM1, FEM1C, FGFR1, GPHRB, KLRG1, BLOC1S5, MCUB, SLC4A8, SCRG1, SNRK, ADI1, CEP95, ITFG2, PDE4D, UBR3, PLEKHM1, PRSS27, LNX2, MRPS10, FOXO4, PLA2R1, APOM, SPAG4, IFT70A, NEMP1, UNC119, RAB34, ZNF804A, WNT10A, RCOR3, FCHSD2, SPON1, NKX2-8, GFAP, CAMK2D, SNRNP40, B3GALT2, CALB1, TTC17, SMARCA2, XAB2, HARBI1, CAPRIN1, CHAF1B, SLC1A3, CYP2J2, GDF1, PDLIM4, DEFB119, ITGB1BP1, AFG3L2, SNX16, ACP2, PKNOX1, C1S, RBM20, ANXA2, SULF1, UBXN4, PCSK6, HMGCS1, MRAP, DCAF17, ZNF718, PPP1R3F, KLF13, TCTA, KCNJ16, NGEF, ZNFX1, DAG1, ADCY8, PCYT1B, PLAAT4, STAT4, CFAP276, RPS3A, CRYM, CLIC1, TMEM114, AQP10, HSBP1L1, KLHL7, PRCD, PSEN2, TMTC3, MBD3, MEGF8, WDR90, WWC2, SETD1B, SLPI, SEC14L3, PTN, NECAB2, SAYSD1, MAP2K7, SSC4D, NECTIN3, UBE2G2, RHOC, MMP17, HLA-E, LEFTY2, SLC6A1, SPOCK1, MAGI1, MYO19, KIAA0825, POFUT3, ZBTB6, MTBP, SAG, BRD2, LDAF1, FCGRT, PGBD5, DPF3, TMX2, ZIC3, NEUROD1, TANGO6, EHMT2, MED9, BEST2, HDAC8, ITSN1, BCKDHB, CCNG2, MAP2K6, ZNF382, RBM38, NEGR1
